Paper: PMC10972728
Gene lists read by software from the paper's tables and supplementary files (Rummagene). Names were converted to human gene symbols, whatever the organism studied; row order is not kept.

Column: OncolRes-32-44491.nxml-Table_S2-Gene
Genes (5): RORA, MAP1LC3B, BECN1, BNIP3L, GAPDH
